Paper: PMC6305908
Source: Rummagene, which extracts columns of genes from supplementary tables. Genes are given as human symbols even where the study used another organism, and not in the table's order.

Column: fnagi-10-00423.nxml--Gene
Caption: priori evidence of associations with either AD risk or cognitive performance (or both; Table **1**)  Single nucleotide polymorphisms (SNP) informationAPOECR1BIN1INPP5DKIBRAMEF2CHLA clusterCD2APNME8ZCWPW1EPHA1CSMD1CLUPTK2BSPON1BDNFCELF1MS4A6APICALMSORL1KLFERMT2SLC24A4ABCA7CD33CASS4COMT
Genes (26): ABCA7, APOE, BDNF, BIN1, CASS4, CD2AP, CD33, CELF1, CLU, COMT, CR1, CSMD1, EPHA1, FERMT2, INPP5D, KL, MEF2C, MS4A6A, NME8, PICALM, PTK2B, SLC24A4, SORL1, SPON1, WWC1, ZCWPW1
